Paper: PMC10772324
Gene lists read by software from the paper's tables and supplementary files (Rummagene). Names were converted to human gene symbols, whatever the organism studied; row order is not kept.

Column: mmc2.xlsx-cDC1-ENSG_ID; mmc2.xlsx-cDC1-HGNC_SYMBOL
Caption: levels and immune cell transcriptomic signatures in the tumor samples (see STAR Methods and **Table S1**)  Table S1. Cell subset transcriptomic gene signatures, related Venn diagrams, and individual cancers survival profiles, related to Figures 6 and S6 and the Methods sectionThe Excel-format document contains in separate sheets the detailed gene signatures for cDC1, cDC2, pDCs, NK, and Treg cell subsets, their comparison by Venn diagrams, and the survival profile (paradoxical, beneficial, or detrimental) of each cancer for cDC1, cDC2, and pDC signatures
Genes (80): CLEC9A, ASNS, HSDL2, AIM2, CD207, DCTPP1, VCP, SNX3, SLC9A9, SERPINF2, NME4, CCDC86, PARP3, DPP4, TLR3, LGMN, TACSTD2, TAP2, GPT2, ST7, TOX, ZNF366, TMEM14A, HMGN1, RAB30, IFT20, SPINT2, PDCD2L, CYP2E1, PTK2, CADM1, GOLGA8B, DNASE1L3, PTPRE, NET1, TCEAL4, UCP2, CD38, TLR10, CSRP1, LIMA1, EEF1B2, TSPAN33, PPM1H, IDO2, ENPP1, CPVL, NCALD, PAFAH1B3, RUFY3, OSBPL9, PPT1, TPMT, UVRAG, THBD, CPNE3, BASP1, HPS5, CST3, PLCD1, ECHDC2, NAAA, XCR1, AP3M2, FNBP1, KATNA1, CCND1, BTLA, NME1, CCNB1IP1, TAP1, PPM1J, IDO1, ACP6, OCIAD2, SLC46A3, HLA-DOB, GYPC, KIT, APOL3

Column: mmc2.xlsx-cDC2-ENSG_ID; mmc2.xlsx-cDC2-HGNC_SYMBOL
Genes (50): CLEC4A, SIRPA, KLHL22, RUNX2, HERC2, LST1, ENHO, SLC4A3, CTSH, IL13RA1, ETS2, CD2, ST14, ATP1B1, CLEC10A, CD36, CLEC6A, GBP1, RPSA, ADAM28, GHRL, CD1B, CD1E, HIVEP2, CFP, PGM1, SUB1, SLC38A1, CCND2, RASSF4, FCGR2B, ADAM8, CYP2S1, P2RY14, USP3, FXYD5, SLC7A6, AFF3, PTPN22, ALCAM, IGSF6, CASP1, TNFSF13B, CCDC88A, CD52, FCGR2A, COL9A2, CD1C, ARL4C, CCR6

Column: mmc2.xlsx-pDCs-ENSG_ID; mmc2.xlsx-pDCs-HGNC_SYMBOL
Genes (161): RIMS3, HSD17B12, KCTD5, SLC15A4, SULF2, IRF8, TEX2, NUP42, ABHD15, TACC1, SLC37A1, P4HB, TLR7, DNAJC9, AEBP1, MEF2D, RPS6KA4, HIGD1A, ZDHHC17, FCRLA, NUCB2, ERCC3, PHB1, TSPAN13, RPA1, ACADM, NIBAN3, CBLB, KIF20B, SUPT5H, PRDX6, SEC11C, PCNT, FEZ2, LANCL1, HINT2, PACSIN1, B4GALT1, MYO9A, CHST12, TP53I13, INTS12, REXO2, ETS1, MCM6, RASD1, MYB, USP11, PAFAH2, TCF4, LRRC26, ARL2, TRRAP, SETBP1, AHCY, IDH3A, HADH, CHD9, GORASP2, TAX1BP3, SLC2A1, HSP90B1, GPD1L, HEATR5B, FLNB, RPN2, GOT2, NOP56, SLC7A5, XBP1, PLAC8, SCAMP5, DAB2, IRF7, CUX2, MGAT4A, NGLY1, SEPHS1, SELL, SLC2A8, SUSD1, DHRS7, PAPLN, LHFPL2, TPM2, SSR4, CREB3L2, APEX1, ADD1, GRSF1, GGA2, MIF4GD, RABGAP1L, NIPA1, FKBP11, LIME1, ODC1, HERPUD1, NUDT5, CUEDC1, ASIP, AHI1, PPP1R14A, GLO1, UGCG, LTB, BTAF1, SPNS3, QDPR, IL3RA, SLC47A1, NOTCH4, CYYR1, CHD1L, ZFYVE26, ZBTB33, R3HDM1, RAB2B, GPX7, TCL1A, SCARB1, MRPL36, PPP1R16B, DCPS, ULK1, NCLN, POLB, ATIC, RNASE6, FCHSD2, LEMD3, SLC38A2, DPPA4, ITM2C, SEC61A1, CLEC4C, ITGAE, SHD, SKIC3, STAMBPL1, TXLNA, BCL11A, TNFRSF21, ZNF337, SPCS1, ZNF22, EPHB1, SEC61B, ALOX5AP, CCDC14, COBLL1, SIDT1, PPP1R14B, PLP2, LILRA4, STK11IP, MAP1A, USP24, EIF4A3, UBE2J1, CD164

Column: mmc2.xlsx-NK-ENSG_ID
Genes (108): PRSS23, C3AR1, DENND2D, CTSW, TGFBR3, AKR1C3, KIR2DS4, LDB2, PTGDR, KLRF1, ARHGAP26, KIR2DL4, LINGO2, ITGAL, BIN2, TPST2, APOBR, SIGLEC7, GZMA, GPR65, AGPAT4, IL18RAP, PTPN12, KLRC4, COLGALT2, ID2, FCGR3B, APOL6, GNLY, PITPNC1, OSTF1, PLEK, CD226, NMUR1, CCL4, PLEKHA1, NEDD9, RGS9, TBX21, FASLG, ZMAT4, WIPI1, HIPK2, KIR2DL1, CCL3, TXK, MYO1F, RADIL, TYROBP, KIR3DL1, APOBEC3G, PRB4, SPON2, SH2D1B, PLAAT3, ADGRG1, PDGFD, CD244, RBPMS2, FGR, AOAH, ZAP70, SRGN, KLRK1, HOPX, B3GAT1, CD160, PYHIN1, GAS7, ADRB2, F2R, KLRC3, MGAM, SYNE1, CD300A, NCAM1, GZMH, CST7, LDLRAD3, KIR3DL2, CNDP1, APMAP, TKTL1, GNPTAB, APBA2, TTC38, KIR3DL3, CCL5, RUNX3, NME8, FLNA, NCR1, CXCR2, SYTL2, CTBP2, ITGB2, KLRD1, IL2RB, SLCO4C1, STK10, CD247, LGR6, EFHD2, SELPLG, KLRC2, CHST2, NKG7, XCL2

Column: mmc2.xlsx-NK-HGNC_SYMBOL
Genes (111): GNPTAB, FGR, HIPK2, RBPMS2, PTPN12, ZMAT4, NMUR1, ARHGAP26, SPON2, IL18RAP, GPR65, NCAM1, KIR2DS3, KIR3DL3, CCL3, COLGALT2, GNLY, TTC38, LGR6, KLRD1, ITGB2, PLEKHA1, GAS7, CCL5, NEDD9, CD247, EFHD2, RUNX3, KIR2DS2, CTBP2, IL2RB, PYHIN1, CNDP1, FCGR3B, AKR1C3, KLRC4, OSTF1, XCL2, TXK, WIPI1, SYTL2, CD300A, KIR3DL2, CHST2, HOPX, MYO1F, F2R, PLAAT3, GZMA, APOBEC3G, SELPLG, KLRK1, SH2D1B, SYNE1, NCR1, AGPAT4, MGAM, FASLG, SRGN, APMAP, ZAP70, CXCR2, LDB2, RGS9, AOAH, CCL4, ADRB2, DENND2D, ITGAL, TPST2, TBX21, PTGDR, TKTL1, KLRF1, NME8, LINGO2, KIR2DL4, ID2, CD244, FLNA, SLCO4C1, CST7, PITPNC1, KLRC2, KIR2DL1, APBA2, APOL6, PLEK, KIR2DL5A, ADGRG1, GZMH, KIR3DL1, CTSW, NKG7, KLRC3, BIN2, TGFBR3, LDLRAD3, CD160, PDGFD, C3AR1, PRSS23, CD226, B3GAT1, SIGLEC7, APOBR, RADIL, TYROBP, STK10, KIR2DS4, PRB4

Column: mmc2.xlsx-Tregs-ENSG_ID
Genes (96): ARG1, ERI1, RTKN2, LAYN, PPP1R2C, GTSF1L, RBMS3, SGMS1, RAB33A, SETD7, CCR10, RASGRP4, PSD3, BCL2L11, MGST2, PRKCQ, TMT1A, LRRC32, SLC16A10, IKZF4, ZWINT, CD4, TBC1D4, VDR, SLC14A1, HPGD, FCRL3, GPR19, CSF2RB, GJB6, BARD1, SMPD3, DUSP10, KCNN4, CXCR6, IRF4, PMCH, F5, CCNG2, ID3, BFSP2, FXYD2, GLCCI1, SHMT2, MYO5C, CTNNAL1, PTPRJ, OAS1, IL17RB, TUFT1, GK, GBP2, IKZF2, ADAM12, PHLPP1, CD80, IL2RA, FANK1, FOXP3, UTS2, MRC1, CTLA4, HACD1, INPP5F, TSHR, TNFRSF9, TIAM1, CEACAM4, SELP, SUOX, SWAP70, CASK, DNAH8, DLGAP5, PIP5K1B, POU2AF1, TAFA2, HMCN1, SEMA3G, LAIR2, LMCD1, TRIB1, CD3E, TTN, ARHGEF12, IL1R1, ENTPD1, IFIT3, SLC12A6, HS3ST3B1, STAM, GBP5, ZNF532, CPNE2, GMNN, ICA1

Column: mmc2.xlsx-Tregs-HGNC_SYMBOL
Genes (97): POU2AF1, RBMS3, CTLA4, FXYD2, RAB33A, FANK1, CCR10, PIP5K1B, SLC14A1, DLGAP5, CD4, CASK, GJB6, OAS1, BFSP2, MGST2, HMCN1, HS3ST3B1, DNAH8, TBC1D4, LAIR2, TAFA2, SHMT2, GTSF1L, ADAM12, KCNN4, TIAM1, GBP5, SUOX, RASGRP4, STAM, F5, TMT1A, ENTPD1, IKZF4, SMPD3, VDR, SELP, BARD1, TTN, GLCCI1, CEACAM4, IL17RB, PPP1R2C, BCL2L11, SEMA3G, HPGD, CD3E, GMNN, HACD1, SWAP70, LMCD1, ICA1, ZNF532, LAYN, GK, IL1R1, PMCH, PHLPP1, GBP2, GPR19, PTPRJ, IL2RA, IFIT3, CD80, ARHGEF12, SGMS1, SLC12A6, IKZF2, UTS2, CPNE2, PRKCQ, RTKN2, TRIB1, IRF4, ZWINT, ERI1, MRC1, CSF2RB, TSHR, PSD3, MYO5C, LRRC32, ARG1, CXCR6, TUFT1, SETD7, DUSP10, PALM2AKAP2, ID3, SLC16A10, FCRL3, FOXP3, INPP5F, TNFRSF9, CCNG2, CTNNAL1
